Paper: PMC7653834
Gene lists read by software from the paper's tables and supplementary files (Rummagene). Names were converted to human gene symbols, whatever the organism studied; row order is not kept.

Column: 12895_2020_113_MOESM2_ESM.xlsx-Suppl_Table_1-Suppl_Table_1
Caption: of true eQTLs, we identified a total of 374 independent HF eQTLs (Fig. 2a, **Suppl.Table.1**)  Additional file 2. Supplementary Figures
Genes (324): ABHD12 ADAM15 ADAMTSL4 ADCK1 ADCY3 ADSS1 AFAP1 ALOX12 AMFR ANXA3 ARHGAP35 ARHGDIB ARL4A ASCC2 ASTN2 ATG16L1 ATP2B4 ATP5IF1 ATP5MC1 ATP6V0A4 AXIN1 BAIAP2L2 BAX BCAS1 BCR BET1 BHMT BMP7 BST2 CALCR CAMKK2 CAT CAV2 CBR3 CCDC136 CCNG1 CCT5 CD151 CDK5RAP2 CEBPZ CELSR2 CFD CGN CHMP4C CIB2 CLDN8 CMTM7 CNTN3 CNTN6 COL6A1 CPEB2 CPEB4 CPNE1 CPSF1 CRLS1 CRYBB2 CRYZ CWF19L1 CXCL9 CYBRD1 CYP2J2 DAOA DCXR DDT DEFB1 DNAJB1 DUSP15 EHD4 EIF2AK2 EIF2B2 ELAC2 EMC9 EMILIN2 EML3 ENPEP EPHX2 ERP27 ETFDH FAHD1 FEZ2 FGL2 FMO1 FN3KRP FOXRED1 FXYD6 GAL3ST2 GALNT11 GDE1 GFM1 GLO1 GLRX GNA14 GNA15 GNAI3 GNB1L GNE GOLGB1 GPX7 GREM1 GSDMA GSDMC GSDMD GSTO2 GSTT1 H1-0 H1-4 H4C5 HAGH HAUS4 HBQ1 HCAR3 HEY2 HLA-DMA HMBOX1 HOXB5 HSD17B12 HSD3B7 HSPB6 IDH2 IFI27L2 IFITM2 IFT38 IL17B IL1A IL20RB INSIG1 IPO8 ISCU ITPKA JAG1 KCNC3 KCNK1 KCTD1 KCTD10 KDELR2 KDELR3 KIF27 KLC3 KLHL9 KRT23 KRT25 KRT27 KRT6C KRT74 KRT83 KYAT3 LACTB2 LDHC LRP11 LRSAM1 LSS LYSMD2 MAD2L1BP MAP2K6 MAP6D1 MAPRE1 MARCHF2 MARCHF6 MCOLN2 MED8 METTL27 METTL5 MGP MICU2 MMP1 MMP10 MPP2 MRPL39 MRPS21 MS4A6A MTRR MXRA7 NAGK NAPRT NCAPD2 NDUFS5 NINJ2 NMNAT3 NMRAL1 NQO1 NQO2 NT5C3B NT5DC2 NUDT2 NUP43 NUP88 OMD OPA3 OR10G2 OR7D2 PAAF1 PADI3 PARM1 PARP12 PDCD2 PEBP1 PEX11A PEX6 PIGN PIGP PJA2 PKP1 PLAAT4 PLCD1 PLOD2 PMP2 POLB POLE POLE4 POLR2L PON3 PPIL3 PPP1CC PPP2R1B PPP2R3C PSEN2 PSMG1 PTBP3 PYGB RAB11FIP1 RAB31 RAB3B RABEP1 RAD51C RASEF RASGRP1 RASIP1 RBP1 RCOR3 RGMB RHPN2 RNF144A RNPEP RPA3 RPF2 RRP7A RYBP S100A13 S100A2 SAMSN1 SCARA3 SCO1 SEC61A2 SEMA4B SEMA4G SERPINB6 SGSM2 SH2D3C SH3BP1 SH3RF1 SH3YL1 SIGLEC12 SLC10A1 SLC20A1 SLC25A13 SLC25A37 SLC26A5 SLC27A2 SLC38A1 SLC39A11 SLC47A2 SLC5A10 SLURP1 SMAP1 SMARCE1 SMG7 SMOC2 SMPD2 SMTNL2 SNAP29 SNU13 SNX29 SPAG7 SPATA20 SPG21 SPIRE1 ST7L STK36 SUPT5H TAF1C TENT5A TFPI TIGD5 TIMM10 TIMM22 TJP2 TLCD3A TMEM38B TMEM61 TMEM63A TMEM80 TMEM9 TMX4 TNPO3 TOMM7 TRIM40 TRIM47 TRIM5 TRIOBP TRIP11 TRNT1 TSN TSPAN10 TUSC1 UBA6 UBE2L3 UBE2Z UBR7 UCP2 UGT3A2 UNC5B UNC93A USF1 VEZT WDR18 WDR41 WDR48 WFDC3 XKR6 ZFAND2A ZNF467 ZNF586 ZRANB1 ZYG11B

Column: 12895_2020_113_MOESM2_ESM.xlsx-Suppl_Table_3-Suppl_Table_3
Caption: of true eQTLs, we identified a total of 374 independent HF eQTLs (Fig. 2a, **Suppl.Table.1**)  Additional file 2. Supplementary Figures
Genes (62): ADCY3 ATP6V0A4 BCR CALCR CBR3 CDK5RAP2 CPNE1 CPSF1 CRYZ CWF19L1 CYP2J2 DDT EHD4 ERP27 FAHD1 GDE1 GLRX GSDMD GSTO2 GSTT1 HAGH HBQ1 ISCU JAG1 KCTD1 KCTD10 KDELR2 KRT6C LDHC LRP11 MAP6D1 MAPRE1 MAU2 MCOLN2 MGP NAPRT PARP12 PEX11A PIGN POLE POLR2L PPIL3 PPP2R3C PSMG1 PYGB RABEP1 RNPEP RPA3 RPF2 SH3YL1 SLC25A37 SLC47A2 SMAP1 SNAP29 SNX29 SPAG7 SPG21 STK36 TMEM63A TMEM80 ZNF467 ZRANB1

Column: 12895_2020_113_MOESM2_ESM.xlsx-Suppl_Table_4-Suppl_Table_4
Caption: of true eQTLs, we identified a total of 374 independent HF eQTLs (Fig. 2a, **Suppl.Table.1**)  Additional file 2. Supplementary Figures
Genes (8): ATP1B1 ATP2B4 FAM89A GLUL NDRG2 PNPT1 PPFIBP2 UBE2D3

Column: 12895_2020_113_MOESM2_ESM.xlsx-Suppl_Table_4-Unnamed_10
Caption: of true eQTLs, we identified a total of 374 independent HF eQTLs (Fig. 2a, **Suppl.Table.1**)  Additional file 2. Supplementary Figures
Genes (8): ATP1B1 FAM89A NDRG2 PNPT1 RPL27A SMG7 SYT2 UBE2D3

Column: 12895_2020_113_MOESM2_ESM.xlsx-Suppl_Table_5-Suppl_Table_5
Caption: of true eQTLs, we identified a total of 374 independent HF eQTLs (Fig. 2a, **Suppl.Table.1**)  Additional file 2. Supplementary Figures
Genes (288): ABHD11 ABHD4 ACTRT2 ADCY10 ADCY5 ADHFE1 AEN AFTPH AGPAT3 AHR AKIP1 AKR7A2 ALCAM ALDH4A1 ALG1 ALK AMBN AMN ANKHD1 AP2S1 ARHGAP5 ARID3A ARIH2 ARMC6 ART5 ATF6 ATG16L2 ATOSB ATP13A2 ATRN AUTS2 B3GNT8 BAZ1B BCL2L1 BMF BMP2 BMP4 BOC BRI3BP BUB1B C17orf67 C19orf38 C21orf91 C2CD5 CA12 CACNG6 CALU CAMKK1 CANT1 CAPN10 CARHSP1 CCDC124 CCDC191 CCL15 CCNB1IP1 CCND1 CDC42EP1 CEP41 CEP44 CEPT1 CFAP263 CFDP1 CGNL1 CHAMP1 CHMP7 CHRNA10 CHST15 CKAP2 CKMT2 CLIC6 COA4 COLQ COQ4 COQ6 CPE CPXM2 CRY1 CSNK2A3 CUX1 CX3CR1 CXCL1 CYB5A CYCS CYRIB D2HGDH DCAF6 DCBLD1 DDA1 DDX52 DDX60 DEAF1 DHPS DHRS11 DLG2 DLG5 DMPK DNA2 DNAJC10 DNAJC27 DOCK6 DOK6 DPM3 EDN1 EFNA1 EIF3B ERGIC1 ESR2 ESS2 ETFRF1 EZH1 FAM220A FBXO31 FKRP FNIP2 FOXD4L1 FXR2 G3BP2 GCNT2 GET4 GFUS GHITM GLT8D1 GLUL GNAI1 GP1BA GPBP1L1 GRB14 H2AX HDAC2 HDAC5 HDAC7 HMCES HPS4 HR HSPB3 IDH3B IFI35 IFRD1 IK IL10RB IL37 IL5RA ING2 ITGAV JHY KCTD11 KCTD2 KIF16B KISS1R KLHL33 KRT5 KRTAP10-5 KRTAP24-1 LCE3A LCOR LEMD3 LGALS8 LPCAT2 LRFN4 LRRC58 LRRC72 LYG2 MBTPS1 MFAP3L MFAP4 MGAT4B MIDEAS MMAB MRPL11 MRPL45 MRPS6 MRRF MX1 MYLK NANOS1 NBAS NCMAP NFIB NFYA NGLY1 NMU NOA1 NOP10 NTF4 NUCKS1 NUMA1 NUP153 OAT OPLAH OR5D18 ORC2 ORMDL2 PBRM1 PCBD1 PCF11 PDCD10 PDE8B PEPD PFKFB2 PGAM5 PLCH2 PM20D1 PPFIBP1 PPFIBP2 PPM1J PPP2R5D PRRC2C PRSS27 PTGS2 PTPN9 PYCR1 PYROXD2 RAB25 RAN RBBP8NL RECK REX1BD RFC1 RFESD RGS14 RHBDL1 RPL36AL RPS26 RWDD2B SAP18 SCCPDH SDC1 SDHD SERPINF1 SFI1 SHROOM3 SIAE SLC23A2 SLC30A1 SLC39A14 SLC4A11 SMCP SMIM5 SNRPC SOCS7 SPOCK2 SRP14 SRPRB ST7 ST8SIA1 STK16 STK40 STOX1 TACC2 TADA2A TATDN3 TAX1BP3 TBC1D31 TBX21 TCP1 TDRD6 TEKT1 THNSL2 THOC3 TIGD7 TMEM134 TMEM14B TMEM255B TMEM256 TMEM97 TMX3 TNFSF13B TRAF6 TRAK1 TRAPPC14 TRIM67 TSKU TSPAN17 TSPYL5 TTLL5 TYMP UBQLN3 UCKL1 VCPKMT VRK2 VWA5A WASF3 WDR11 WWOX ZFP37 ZNF502 ZNF558 ZXDC

Column: 12895_2020_113_MOESM2_ESM.xlsx-Suppl_Table_6-Suppl_Table_6
Caption: of true eQTLs, we identified a total of 374 independent HF eQTLs (Fig. 2a, **Suppl.Table.1**)  Additional file 2. Supplementary Figures
Genes (333): AAGAB AAK1 ABAT ACAD8 ACOT7 ACP1 ADGRL1 ADGRL3 ADGRV1 ADK AFAP1 AGFG2 ALDH3A2 ALG3 ALKBH3 ALOX5AP ANAPC11 ANKRD26 ANKRD29 AP1G1 APCDD1L ARHGAP12 ARMC1 ATOX1 BCL10 BCL11A BNIP1 BNIP2 BOLA3 BRF1 C2CD2 C6orf132 C8orf82 CACNG1 CAPN12 CAPRIN1 CBR1 CCDC91 CCL2 CDC42SE2 CDK1 CDV3 CDYL CFAP300 CFAP68 CHMP4C CIAO2B CIMAP2 CLEC18C COL4A1 COX4I1 CPT1A CRK CRY2 CSE1L CTNNB1 CTSK CUL7 CXADR CYB5D2 CYBRD1 CYP27B1 CYP39A1 DDB1 DENND1B DHRS12 DLX1 DLX3 DNTTIP1 DSEL DTX2 DTYMK DUSP14 DYRK1A ECHDC1 EEF1B2 EFR3A EGF EHD4 EIF2B4 EIF4EBP2 ENAH EXOSC3 FAM120AOS FBLN2 FBXO10 FBXO11 FBXO33 FBXW11 FKBP1A FYB2 GABARAPL2 GADD45B GALNT11 GATA3 GBA2 GCDH GCSAM GGA3 GGPS1 GIT1 GLB1 GLI2 GLT1D1 GOLGA7B GORAB GRB10 GSKIP GUCY2C HACD2 HAUS4 HAUS6 HDAC4 HERC2 HNRNPK HNRNPU HPS1 HS1BP3 HS3ST3A1 HS3ST6 HSPA9 ICE2 INPPL1 INSIG1 INTS1 INTS15 IQGAP3 ISCA1 ISCU ISY1 ITM2C IWS1 JADE2 KCNG1 KCNQ2 KCTD12 KCTD9 KDSR KIAA1549L KIF26A KLK12 KRT16 KRT37 KRT40 KRTAP4-5 KRTAP5-1 KSR1 LDB2 LEPR LGSN LMBR1 LPCAT4 LRP8 LRRC56 LXN LYRM9 LZTS1 MAPK8IP2 MARVELD3 MBLAC2 MED28 MED9 MEDAG MEX3A MEX3C MGP MIDN MIER2 MLF2 MRPL44 MRPL55 MRPS30 MSANTD2 MTF1 MTUS1 MYNN N4BP2L1 NAMPT NDUFA10 NDUFA9 NELL2 NEMP1 NFATC3 NFE2L3 NFRKB NGB NME1 NMRK1 NNMT NOTCH3 NSF NT5C3B NUDT8 OGFOD1 OPRL1 OVCA2 PACC1 PAK4 PARP9 PCNA PEX2 PGAP6 PGF PIK3CD PIK3IP1 PNPLA2 POFUT2 POLR2C POMT1 PPHLN1 PPP1R12C PPP3R1 PPP4R4 PPP6R1 PRICKLE1 PRPF31 PRPSAP2 PSAPL1 PSMC2 PSMG1 PUF60 PXDN RAB15 RAB17 RAB5B RABL2A RAD51 RALGPS2 RANBP6 RAP1GDS1 RAPGEF4 RBBP9 RCBTB2 RFC5 RFX3 RGS5 RIGI RIMOC1 RINT1 RNF141 RNLS ROPN1 RPL11 RPL27A RPS14 RPS27 RRAS RRP7A RTTN RUFY3 SACK1A SAFB SAMD1 SBNO1 SCN4B SDAD1 SDC2 SELENOS SEMA4G SENP5 SERPINB1 SGO2 SHOC2 SLC16A3 SLC24A3 SLC25A10 SLC25A12 SLC31A2 SLC39A7 SLC40A1 SLC46A1 SLX4IP SMG7 SMOC2 SP3 SP4 SPRING1 SRRD SSBP3 SSC5D SSNA1 STK24 SUSD1 SYT2 SYTL2 TAF6 TAGLN TEF TELO2 TEPSIN TET1 TGFBR3 TIMM23 TMEM177 TMEM184A TMEM245 TMEM9B TPRN TRAPPC8 TRIOBP TRIT1 TRPV6 TSC1 TSN TUBA1A TUFT1 UBE2L3 UCK1 UHRF2 USF1 USH1G USP33 UTRN VPS13C WFDC3 WLS YBX2 YJU2 ZBTB46 ZDBF2 ZDHHC14 ZIK1 ZNF107 ZNF165 ZNF274 ZNF354A ZNF383 ZNF417 ZNF581 ZNF669 ZNF83 ZNF839 ZSWIM3
